Paper: PMC9561318
Gene lists read by software from the paper's tables and supplementary files (Rummagene). Names were converted to human gene symbols, whatever the organism studied; row order is not kept.

Column: 11356_2022_Article_23548.nxml--Code_1
Caption: of China and three other countries in 1995 and 2009 are shown in Table **4**  China, India, Japan, and the USA carbon emission coefficient (unit: million tons/billion US dollars)S1S2S3S4S5S6S7S8S9S10S11S12S13S14S15S16S17S18S19S20S21S22S23S24S25S26S27S28S29S30S31S32S33S34S35
Genes (10): RPS18, RPS19, RPS15, RPS20, RPS24, RPS21, RPS17, RPS23, RPS16, RPS13

Column: 11356_2022_Article_23548.nxml--Code_2
Genes (7): RPS25, RPS27, RPS29, HTR1E, FAU, RPS26, RPS28

Column: 11356_2022_Article_23548.nxml--Code
Genes (19): RPS17, RPS20, FAU, PSMD1, HTR1E, RPS5, RPS13, RPS29, RPS26, RPS15, RPS24, RPS27, RPS16, RPS28, RPS21, RPS23, RPS19, RPS18, RPS25
